Gene lists read by software from the paper's tables and supplementary files (Rummagene). Names were converted to human gene symbols, whatever the organism studied; row order is not kept.

Genes (943): A2M, ABAT, ABCA1, ABCD1, ABCD3, ACD, ACIN1, ACSL3, ACTB, ACTC1, ACTG1, ACTR2, ACTR6, ACVR2B, ADAM9, ADAMTS8, ADGRG2, ADGRG6, ADGRL1, ADGRL2, ADGRV1, AFDN, AFF3, AFF4, AHDC1, AKIRIN1, AKIRIN2, AKT3, AMOTL1, ANKRD11, ANKRD33B, ANKRD50, ANKRD52, ANLN, ANTKMT, AP2A1, APC, APP, AQP1, AQP6, AR, ARF1, ARF3, ARF4, ARHGAP22, ARHGAP35, ARHGAP39, ARHGAP5, ARHGEF19, ARHGEF26, ARID1A, ARID2, ARL4A, ASCL2, ASF1A, ASXL2, ATN1, ATOSB, ATP11C, ATP13A3, ATP2A2, ATP5MG, ATP5MK, ATP6AP1, ATP8A1, ATRN, ATRX, ATXN2L, AZIN2, B2M, B3GALT2, B3GNT2, B4GAT1, BAG6, BAIAP2L2, BATF2, BAZ2B, BCAN, BCL11B, BCL7B, BEGAIN, BEX3, BLCAP, BLTP1, BLTP3A, BMP8B, BMPR2, BOD1, BPTF, BRCA2, BRD1, BRD2, BTAF1, BTBD3, BTF3L4, BTG1, C1orf56, C5orf24, C6orf132, CACNG7, CALD1, CALR, CALU, CANX, CAPN15, CAPNS1, CAPRIN1, CARM1, CASC3, CBX1, CBX5, CCAR1, CCDC120, CCDC138, CCDC80, CCDC85B, CCN1, CCN2, CCND1, CCND2, CCNG1, CCNK, CCNL2, CD63, CD96, CDC50A, CDC5L, CDH2, CDHR5, CDK19, CDK6, CDKN1A, CDV3, CEBPB, CELF1, CEMP1, CENPO, CEP97, CFL1, CGGBP1, CHD1, CHD3, CHD4, CHD6, CHD7, CHST2, CHTF8, CKAP5, CKB, CLDN1, CLDN3, CLEC16A, CLEC2L, CLIC4, CLIC6, CLSTN1, CLTC, CNN2, CNN3, CNNM2, CNOT12, CNOT6, CNTROB, COG4, COIL, COL27A1, COL4A1, COP1, COPB1, COPG1, COPS7B, CPEB2, CPSF7, CPT1B, CRACD, CRIPT, CRK, CSDE1, CSNK1E, CSNK1G3, CTBP1, CTC1, CTNNB1, CTTN, CUL4B, CXXC4, CYFIP2, CYP46A1, CYTH1, DAZAP1, DBN1, DBNL, DCAF8L1, DCHS1, DCTN2, DDAH1, DDB1, DDR1, DDX17, DDX39B, DDX3X, DDX5, DDX6, DEAF1, DESI1, DHX37, DKC1, DLK2, DLX2, DLX4, DMRT2, DMWD, DNMBP, DOCK7, DPP6, DPYSL5, DRC4, DST, DTX4, DUSP14, DUSP6, DUSP9, DUT, DYNC1H1, ECM2, EEF1A1, EEF2, EFNB2, EGLN2, EHMT1, EID1, EIF2A, EIF3E, EIF4EBP2, EIF4G1, EIF4G2, EIF5A, ELAVL3, ELOVL5, ENAH, ENC1, ENO1, ENO2, ENOX2, EP300, EPHB4, EPM2AIP1, ERBB2, ERBB4, ERBIN, ERC1, ERC2, ERCC2, EXTL3, FADS2, FAM111A, FAM120A, FAU, FBLN2, FBN3, FBXL17, FBXO28, FBXW11, FGF11, FGFR3, FLNA, FNDC3A, FOXE3, FOXL1, FOXO1, FSCN1, FSCN2, FTL, FUT8, FXN, FZD3, G3BP1, GABARAP, GABARAPL2, GABBR2, GALNT2, GAPDH, GATAD1, GDI1, GID4, GJA1, GLI2, GLI3, GLYCTK, GMFB, GNAI2, GNAO1, GNAS, GNB1, GNMT, GOLM2, GPBP1, GPC2, GPC4, GPM6B, GPR176, GPR19, GPSM1, GRIA1, GRINA, GSK3B, GTF2A1, GUCY1A1, H1-0, H1-2, H2AC16, H2AC21, H2AC25, H2AZ2, H2BC1, H3-3B, H3C2, H3C4, H3C7, H3C8, H4C1, H4C11, H4C12, H4C13, H4C8, HCFC1, HCLS1, HDAC10, HDGFL1, HDLBP, HECTD1, HEG1, HERPUD1, HES1, HES7, HIC1, HIF1A, HINT3, HIPK1, HIPK2, HIPK3, HK1, HLA-DRB1, HMBOX1, HMGCR, HMGCS1, HMGN2, HNRNPA0, HNRNPA1, HNRNPA2B1, HNRNPC, HNRNPF, HNRNPH1, HNRNPK, HNRNPM, HNRNPU, HOOK3, HP1BP3, HS2ST1, HS6ST3, HSP90AB1, HSP90B1, HSPA12B, HSPA4, HSPA5, HSPA8, HUWE1, IFI44L, IFT57, IFT74, IGF1R, IGFBP2, IGFBP3, IGFBP5, IKZF2, ILF3, INTS11, INTS3, IQGAP1, IRF2BP1, IRX2, ISYNA1, ITGB8, ITM2C, IVL, JADE1, JMJD1C, JOSD1, JTB, JUNB, KARS1, KAT6A, KAT8, KATNAL1, KCNC1, KCNH4, KCNQ3, KDELR1, KDELR2, KDM1A, KDM5B, KDM6B, KHSRP, KIAA0232, KIAA1217, KIAA1549, KIF1B, KIF2A, KLHDC3, KLHL36, KLHL42, KLK7, KMT2E, KPNA6, KREMEN1, KY, LAMB2, LAMC1, LARP4, LAX1, LBH, LDLR, LENG8, LGALS1, LHX4, LIFR, LIN37, LMNB1, LMTK3, LPP, LRP1, LRRC4B, LRRC59, LUZP4, LYPD3, MACF1, MACIR, MAF, MAF1, MAGED1, MAGT1, MAML2, MAP1B, MAP2, MAP3K1, MAP3K15, MAP3K6, MAP4K4, MAPK7, MAPRE2, MARCKS, MARCKSL1, MCL1, MCU, MDK, MDM2, MED13, MEF2C, MEGF8, MEST, MFAP1, MFAP3, MGRN1, MIDN, MILR1, MKNK2, MLEC, MLLT11, MMP16, MN1, MOB1B, MORF4L2, MOV10L1, MRPS30, MRTFA, MTA1, MTG1, MTOR, MTR, MTX3, MYBPC2, MYH10, MYH9, MYO3B, MYO9B, N4BP2L1, NAA15, NAB2, NACA, NAIF1, NAV2, NCOA2, NCSTN, NDE1, NDFIP1, NDUFS8, NEDD4, NEDD4L, NEFL, NEO1, NES, NETO1, NF1, NFIA, NFIB, NFIC, NFIX, NGB, NIN, NIPA1, NKD1, NLGN2, NONO, NOP53, NOTCH3, NOVA1, NPAS3, NPEPPS, NPM1, NR1I2, NR2F1, NR5A1, NRP1, NRXN3, NSFL1C, NTN1, NTNG1, NTRK2, NUAK1, NUCKS1, NUCLEOLIN, NUFIP2, NUP153, NUP214, NXF1, OAS1, OAZ2, OPN3, ORC6, OSBPL6, OTUD4, P4HB, PABPC1, PALLD, PALM2AKAP2, PANK3, PANX2, PAPOLA, PARP1, PARP4, PBX1, PBX3, PCBP2, PCM1, PCNA, PDE4D, PDGFB, PDIA3, PDS5B, PEA15, PEG10, PEMT, PFKM, PFN1, PFN2, PGAP6, PGM2L1, PGPEP1, PHB2, PHC2, PHF20, PHF21A, PHF3, PHLPP1, PI15, PIEZO1, PIP5K1A, PITX3, PJA2, PLCG1, PLCG2, PLEC, PLPP5, PLS1, PLXNA1, PLXNA2, PML, PMS1, POLDIP2, POLR3F, PON2, POU2F2, POU3F2, POU3F3, PPIA, PPIL1, PPP1CB, PPP1R12A, PPP1R12C, PPP1R18, PPP1R21, PPP1R26, PPP4R3B, PPTC7, PRAG1, PRDX2, PREX1, PRKAR1A, PRKAR2A, PRKDC, PRPF8, PRR11, PRRC2A, PRRC2B, PRRC2C, PRSS23, PRTG, PSAP, PSIP1, PSMD2, PTAR1, PTBP1, PTCH2, PTEN, PTGFRN, PTMS, PTP4A1, PTPRS, PTPRZ1, PTX3, PURA, PYURF, QKI, QTRT2, RAB10, RAB1B, RACK1, RAD21, RAD23A, RAD23B, RAI1, RALGAPB, RAN, RAPGEF2, RARG, RASA1, RASAL2, RBBP4, RBBP6, RBFOX2, RBM12, RBM15B, RBM5, RBMS1, RBP3, RCC2, RCN2, RDX, RERE, RHOA, RHPN2, RICTOR, RLIM, RNF139, RNF144A, RNF146, RNF168, RNF38, RNF44, RNF6, RNFT1, RPL13, RPL17, RPL18, RPL19, RPL23, RPL37A, RPL38, RPL8, RPLP2, RPS11, RPS12, RPS13, RPS14, RPS16, RPS17, RPS18, RPS2, RPS20, RPS23, RPS24, RPS25, RPS27, RPS3, RPS5, RPS6, RPS9, RRAGD, RRM1, RTBDN, RTL8C, RTN4, S1PR1, SANBR, SAPCD2, SBF2, SC5D, SCARB2, SCARF2, SCD, SCHIP1, SCML1, SCOC, SCRT1, SDK2, SEC31A, SECISBP2L, SEL1L, SELENON, SELENOS, SEMA4A, SEMA6A, SETD1A, SETD4, SETD5, SF1, SF3A2, SF3B1, SFPQ, SGCB, SH3BGRL, SH3BP4, SHC1, SIAH2, SIPA1L2, SIX5, SKI, SKIDA1, SKIL, SLC11A2, SLC12A9, SLC16A2, SLC18A1, SLC25A16, SLC25A28, SLC25A31, SLC2A1, SLC2A3, SLC30A10, SLC32A1, SLC40A1, SLC49A4, SLC4A1AP, SLC4A2, SLC5A3, SLIT2, SMAD6, SMARCA4, SMARCC2, SMC1A, SMURF1, SMURF2, SMYD2, SNAPC5, SNTB2, SON, SORBS2, SOX1, SOX11, SOX12, SOX2, SOX4, SP1, SPACA6, SPEG, SPNS2, SPRED1, SPSB4, SPTBN1, SRPK2, SRRM2, SRSF1, SRSF10, SRSF2, SS18, SSRP1, ST8SIA1, STAG2, STMN1, STT3B, STUM, STX12, SULF1, SYNCRIP, SYNE2, SYNPO2, TAF5, TANC2, TAOK1, TARDBP, TBCA, TBL1XR1, TCF7L1, TDRP, TENM3, TEX2, TGIF1, THBS1, TIAL1, TIAM1, TIGD6, TLE5, TLR7, TMC5, TMEM107, TMEM123, TMEM132B, TMEM175, TMEM208, TMEM47, TMF1, TMOD3, TMSB4X, TNC, TNFRSF19, TNIK, TNKS, TNPO1, TNRC18, TNRC6B, TNS4, TOM1L2, TOMM20, TOP2B, TOR3A, TP53INP1, TPM1, TPT1, TRAPPC4, TRIM37, TRIM44, TRPC3, TSC22D2, TSPAN3, TSPAN6, TSPYL1, TTC24, TTC3, TTC33, TTC9, TTC9C, TTN, TTYH3, TUBA1A, TUBA1B, TUBB, TUBB2B, TUBB3, TWIST1, TXLNA, TXNIP, UBAC2, UBAP2, UBB, UBE2D3, UBE2J1, UBE2K, UBE2O, UBE2Q1, UBE3C, UBQLN2, UBTF, UBXN1, UBXN2B, UFM1, UPF3A, UQCRC1, UQCRQ, URM1, USP15, USP2, USP24, USP7, VAMP2, VANGL2, VCAN, VCL, VCP, VGLL3, VIM, VPS13C, WBP1, WBP1L, WDR26, WDR81, WLS, WNK1, WNK3, WSB1, WWC1, XPR1, XYLB, YAP1, YBEY, YIPF2, YLPM1, YTHDF3, YWHAE, YWHAZ, ZBED5, ZBTB18, ZBTB20, ZBTB33, ZC3H13, ZC3H4, ZC3H7B, ZCCHC14, ZCCHC2, ZCCHC24, ZFAND5, ZFC3H1, ZFHX3, ZFHX4, ZFP36L1, ZFP36L2, ZHX3, ZNF141, ZNF280C, ZNF281, ZNF286A, ZNF292, ZNF445, ZNF462, ZNF532, ZNF608, ZNF609, ZNF703, ZNF713, ZNF773, ZNF780A, ZNF780B, ZSWIM6, ZSWIM8
Column: NIHMS1532298-supplement-5.xlsx-Sheet1-Gene

Paper: PMC6687627
